Paper: PMC8073944
Source: Rummagene, which extracts columns of genes from supplementary tables. Genes are given as human symbols even where the study used another organism, and not in the table's order.

Column: cancers-13-01950.nxml--Feature
Genes (13): AKT1, BRCA1, BRCA2, CDH1, CTNNA1, ERBB2, ERBB3, FGFR2, FOXA1, PIK3CA, PTEN, TBX3, TP53
